Paper: PMC6307200
Source: Rummagene, which extracts columns of genes from supplementary tables. Genes are given as human symbols even where the study used another organism, and not in the table's order.

Column: 12864_2018_5364_MOESM6_ESM.xls-PC1-Gene; 12864_2018_5364_MOESM6_ESM.xls-PC2-Gene; 12864_2018_5364_MOESM6_ESM.xls-PC3-Gene; 12864_2018_5364_MOESM6_ESM.xls-PC4-Gene; 12864_2018_5364_MOESM6_ESM.xls-PC5-Gene; and 1 more
Caption: if drug intake may be influenced by sex biased distribution (Additional file 1: Table S**6**)  Association of editing sites with principal components of editing. (XLS 1983 kb)
Genes (386): ACBD4 ACOX1 ACTG1 ADAM19 ADAM8 ADGRE2 AHR ANAPC16 AP2A1 AP5B1 APAF1 APBA3 APOBEC3A APOBEC3C APOBEC3D APOBEC3F APOL1 APOL6 ARFGAP2 ARHGAP15 ARHGAP26 ARHGEF18 ARPC1A ARPC2 ARPIN-AP3S2 ARRDC1 ARSA ATG14 AZIN1 BCAS3 BCLAF3 BIN2 BLCAP BORCS8-MEF2B BPNT1 C11orf58 C1RL C2orf68 CABIN1 CAMK1D CAPS CASP10 CASP8 CCDC125 CCDC97 CCND3 CCNI CCNYL1 CCR4 CCR5 CD247 CD300A CD74 CDS2 CEBPZOS CELF1 CENATAC CFLAR CLEC17A CNN2 CNPY3 COPE COQ4 CPPED1 CPT1A CRCP CSF3R CSNK2B CTC1 CTDSP1 CTSB CTSS CWF19L1 CYP20A1 CYP4F3 DAP3 DAPK1 DAPK2 DCAF16 DDT DEF6 DFFA DMAC2L DNAAF9 DOCK11 DOCK2 DOCK8 DPEP2 DUSP18 EEF1D EHBP1L1 EIF2AK2 EIF2B5 EIF2S3 EIF4EBP2 ELAPOR1 ELOVL5 EML2 EMP3 ENPP1 ENSA ERAP1 ERV3-1 F11R FAM120AOS FCF1 FCGRT FCN1 FGR FHIT FLT3LG FNIP1 GATC GATD1 GBP4 GGA2 GMFG GMIP GNB4 GNE GNL3L GNPNAT1 GOLGA3 GPR132 GSR H6PD HAPSTR1 HCK HCLS1 HDAC5 HEATR3 HINT1 HLA-DOA HS1BP3 HSD17B11 HSH2D HSPA1L HYCC2 ICOSLG IFI16 IFNAR1 IFNAR2 IKZF3 IL12RB1 IL17RA IL21R INPP5B INTS15 IRAK1 IRAK4 IST1 ITGAX JAK3 JAML KAT8 KCNE3 KCTD1 KIAA0930 KIAA1143 KLHL6 KLRD1 KXD1 LAMTOR4 LAT2 LILRA1 LILRA6 LIMD1 LNPK LONP2 LRCH3 LRRC25 LY75-CD302 LYST LZIC MAGT1 MALT1 MAN1A1 MAPK8 MAVS MBOAT7 MCM4 MCRIP1 MDM2 MDM4 MED18 MEFV METTL16 METTL2B MILR1 MINDY1 MMP25 MPHOSPH8 MRI1 MRPL30 MRPL52 MRPS16 MTDH MTMR14 MVP MX2 MYO1F NAAA NBPF1 NBPF10 NBPF12 NBPF14 NBPF9 NCF2 NDE1 NDUFB1 NDUFS1 NECTIN1 NEIL1 NFAM1 NHERF1 NIBAN1 NIBAN3 NLRP12 NOP14 NPLOC4 NSMCE1 NT5C2 NTNG2 NUMB NUP43 OGA OPA3 ORAI2 ORC2 OSCAR OSTM1 P2RX1 P2RX7 PAICS PCED1B PCSK7 PDLIM2 PECAM1 PEX26 PFDN5 PGAM5 PGPEP1 PGS1 PHACTR4 PIAS1 PIEZO1 PILRA PJA2 PLEKHA2 PLIN3 PLIN5 POLR1E POLR2G PPIA PPIE PRAM1 PRKAR2A PRKCSH PSMB2 PUM2 PXMP4 QPCTL RAB11FIP4 RAB2B RALGAPA2 RASA4 RASGRP2 RASGRP4 RASSF1 RBM14-RBM4 RBM3 RBM39 RBM5 RFFL RFLNB RHOA RHOF RIGI RINL RNASET2 RNF115 RNF125 RNF149 RPL13 RPL27A RPL37A RPL7L1 RSL1D1 SAMHD1 SDE2 SEC16A SELENOO SEPTIN1 SEPTIN6 SERBP1 SFT2D2 SH2B2 SH3BP2 SIGLEC9 SIRAL2 SLC12A6 SLC12A9 SLC16A5 SLC20A2 SLC25A45 SLC35E1 SLC35E2B SLCO3A1 SLFN12L SMYD4 SNRPD3 SNRPN SNX22 SOAT1 SOD2 SP100 SPCS3 SPN SPPL2B SSR3 ST3GAL2 STEEP1 STK4 SURF4 SYNRG TAF8 TALDO1 TANGO2 TAPBP TARP TBXAS1 TCF7 TEP1 TGOLN2 THEMIS2 TIMM29 TIPE1 TMC6 TMEM120B TMEM154 TMOD3 TMPO TMT1A TRAF1 TRIM27 TRIM56 TRIM65 TRIM69 TRIM73 TRIM74 TRIR TRMT2B TSLIG3C TTC38 TYK2 TYROBP UBC UBOX5 UGGT1 UPP1 USP15 USP4 UTP14C VEZF1 VHL VMAC VNN2 VPS41 WAC WIPF2 XIAP YIPF4 YJU2B ZDHHC20 ZFAND2A ZNF264 ZNF33A ZNF397 ZNF440 ZNF500 ZNF552 ZNF581 ZNF587 ZNF652 ZNF808 ZSWIM1
